Paper: PMC13754127
Gene lists read by software from the paper's tables and supplementary files (Rummagene). Names were converted to human gene symbols, whatever the organism studied; row order is not kept.

Column: pone.0356953.s002.xlsx-4_CD_remission_rederivation-Patient
Genes (12): ANPEP CD8A MME CD2 CD9 CD7 FUT4 CD14 FCGR3B CD5 CD4 CD6

Column: pone.0356953.s003.xlsx-3_metabolic_gene_set_manifest-gene
Genes (709): NDUFA2 ECI2 PPARG TKT PHB2 MAN2B1 HADH ATP5F1A ACSM3 IRS2 FASN ATP6V1G1 SLC37A4 ANTXR2 CHKA GABARAPL1 ENO3 MCOLN1 GPR87 CTSD PC ECD HGSNAT HSP90AA1 CTSG ACAA1 GFPT1 FUCA1 GPD1 PPARA ANXA5 ATP6V1C1 TXN HYAL4 BDH2 ATP6V0D2 COX6A1 TIMM17A PGM2 ZNF292 AIFM1 MFN2 ATP6V0A4 ETFDH NAPSA RAP1GDS1 GYS1 SEMA3B PMPCA IMMT NDUFB6 DHCR7 GNPTG DEPDC1 UGP2 CLDN9 RARS1 TIMM8B ADH4 HS6ST2 CEL ALCAM QSOX1 SUMF1 GALNS PDHX HYAL2 ATP6V0A2 TIMM50 RDH16 MGLL PYGB FADS2 GAPDHS PDHA1 DCN MERTK NDUFAB1 ARSA MRPS22 CACNA1H COX11 NDUFS6 COX4I1 RBKS ELOVL5 SDHB HMGCR DECR1 PPFIA4 LGALS1 PPP2CB NDST3 ABCA2 NEU1 CLTA IL4I1 CXCR4 AFG3L2 ATP5PF LHX9 CLN6 SMPD1 MRPL35 B4GALT4 FAHD1 ADORA2B IL13RA1 ACADL AP1B1 REEP6 LAMP1 SLC22A5 ACOX1 ISG20 SDC3 SLC11A2 ACADSB SCARB2 NDUFB5 COXFA4 NDUFV1 GLA MDH2 NDUFB1 LDLR CRAT GSTM2 AP4M1 TOMM70 ETFA AP4B1 AVPR1A PGK1 KIF20A MET UQCRB ERRFI1 TALDO1 ACP5 PCYT2 GYS2 FUT8 GM2A PSMC4 PGAM2 ECI1 G0S2 UQCRQ CYCS COX6B1 DNASE2 CXCL16 IDUA CITED2 NAGA TGFBI NDUFA7 AP3S1 MRPL11 MLYCD COX7C FUCA2 DSC2 B4GALT2 ATP6V0B TP53INP1 LIPA ACADVL MRPS11 LCT ENO1 CPEB2 SUCLG2 CYB5A ATP6V0D1 PKP2 GCLC HMGCS1 B3GALT6 AADAT ATF3 ALAD ANG CTSZ SORT1 ETFB CLTB MIOX TNFRSF12A PCDHB11 NCAPH2 AOC3 CHST12 CHPF NAGLU STARD4 ALDOA SRD5A3 RHOT1 UQCRFS1 GGA1 PFKP HSD17B4 PPT1 NDUFA1 ATF5 DDIT4 TCIRG1 KMT5A MRPL34 GSTZ1 CTSH RDH11 ATP5PD PAXIP1 CD68 AP1M1 AP1G1 GNPDA1 COX5B MAOA VCAN CRYZ STX5 RPE NDUFV3 AKR1A1 NDUFA3 CTSS B3GNT3 FBP2 UBL4A ACSL1 MVD MAOB GLUD1 CLTC ME2 DLD AUH CPT1A TP53INP2 CA6 HADHA GAA MPI SHPK HSPA9 NDUFS1 RETSAT OXA1L STC2 UQCR10 GALC GRHPR ATP5MC2 LGMN SLC35A3 BPNT1 TM7SF2 TDO2 NDUFA6 ACSS2 RPEL1 NAGPA PRDX6 HEXA SURF1 ANGPTL4 EXT1 NTHL1 H2AZ1 NASP RRAGD RBCK1 EPHX1 PDP1 NPC2 NDUFS8 GRPEL1 ALDH3A2 COX5A ALDH1A1 ATP5MC3 ADH7 MTRR FABP5 PGLS SLC17A5 METAP1 GGA2 SUCLG1 PRPS1 OPA1 RHOT2 ALG1 GPC3 CLDN3 LDHA PMM2 POLR2F SOD1 GLDC PRPS2 ADSL DPYSL4 SLC25A10 STMN1 FDX1 PKM MDH1 NFIL3 PHYH ATP6V1H MFSD8 ATP6V1D HMGCL GPI VDAC1 CD63 S100A11 LAMP3 HSD17B10 CASP7 LHPP NDUFA8 SLC25A4 NDUFA5 IER3 UQCR11 ATP5ME HAX1 PHKA2 EBP ECHS1 ACADS CIDEA ACSL5 AGA NDUFB3 ANKZF1 CTSW LAPTM4A CD9 CTSB MIX23 SLC11A1 G6PD IDS MANBA GLRX PDK3 VEGFA GPX4 ATP6V0A1 PRDX3 SDHD ALDH3A1 PLA2G15 EGLN3 PLSCR1 HSPA5 ERO1A HK2 NDUFB7 CYP1A1 STC1 GFUS ACTG1 MIF PPT2 FDFT1 GNS HSD17B11 IDI1 AP1S3 ATP6V1E1 CHPF2 MTX2 CTSA CTNS ANXA13 COX10 CLU PSAPL1 B3GAT1 KIF2A GALK1 CYB5R3 GPC4 CTNNB1 NDUFS3 B4GALT1 CS CYP4A22 SAP30 ERP29 ACP2 TPBG SLC25A6 HS2ST1 HTRA2 EGFR ACAT2 FMO1 GNE AP1S2 ACAT1 FKBP4 CD44 EXT2 YWHAH GUSB ABCB6 XYLT2 BCKDHB NPC1 SREBF2 ODC1 CHST1 CTSF NDUFS2 BAX UROS PSAP EFNA3 GPX8 NDUFS7 MRPL15 PRPS1L1 FH GGA3 COX7A2L GCDH FXN LPL PTPRG AGL FABP2 GLB1 GPD2 MCEE MVK ATP6V0E1 TOMM22 ACSL4 COX15 AP4S1 SLC25A11 MRPS15 CHST4 ATP6V1F HMMR CA2 PTS AK4 AP3M1 ABCB7 PLOD2 CPOX GMPPA CD1D CTSE P4HA1 CTH MGST3 NOL3 IDH3G SDC1 NDUFB8 BCKDHA NT5E GLUL AK3 IDH2 CTSV LSS LITAF LAMP2 M6PR ISCA1 BMPR1B D2HGDH TRIB3 FAM162A AGRN AP1M2 AP3B1 ATP5MF ATP6V0C OAT ATP6AP1 CTSK UQCRC2 CLTCL1 CLN3 UGDH GLCE SPAG4 RPIA PGAM1 ALDOB ALAS1 LDHB ECH1 DNASE2B SERINC1 ETHE1 FBXO6 NDUFS4 HSPH1 ISCU VLDLR GAL3ST1 AP3B2 NQO2 DLST TIMM9 PAM DHCR24 P4HA2 TPST1 PYGL HOMER1 NDUFC2 MRPS12 EHHADH CBR3 PDK4 UBE2L6 CD36 TIMM13 GNAI1 MAL2 CTSO ALDOC IGFBP3 TKTL1 B4GALT7 DLAT SLC25A5 COX7B HADHB PNRC1 COX8A AURKA ATP5F1E ELF3 BIK LRPPRC NIBAN1 SLC25A20 CA4 CYP4A11 AP1S1 NBN HAO2 COX17 ATP5F1C CYP51A1 MPC1 HIBCH SPAM1 VNN1 ARPP19 LGALS3 AP1G2 NANP ARSG PLOD1 PHGDH SDHA ACSS1 ASAH1 OGDH SUPV3L1 ATP1B1 SMS ADH1C GOT2 SDC2 COL5A1 ARSB VDAC2 CAPN5 ABCB9 NNT DERA PLAUR IDH3B CTSC TFF3 FDPS CTSL ADIPOR2 AQP7 ATP5PO LDHC AP3M2 ATP5F1D SCD LTC4S LDHD FABP1 PFKFB1 PCDHGA5 MXI1 SLC25A3 LAPTM5 SUCLA2 GPC1 HSD17B7 TMEM97 CYC1 BLVRA NDUFV2 HMGCS2 IDH1 INMT HPGD TGFA UROD HSDL2 GAD2 ACAA2 POLR3K COG2 MTRF1 PDHB SLC25A13 SQLE LAPTM4B CBS ALDH9A1 ATP5MG CHST6 UQCRC1 NDUFB2 NSDHL B3GAT3 VDAC3 AP4E1 ACOT8 AP3D1 GMPPB SGSH HDLBP ENO2 SOX9 ACO2 CBR1 ARTN JAG1 ATP5PB HYAL3 TPP1 NDUFC1 CPT2 AP3S2 GOT1 IGF2R CD164 POR PMVK CLN5 KDELR3 SLC16A3 NDUFB4 ACOT2 CASP6 COPB2 PCBD1 IDH3A MED24 HCCS BPHL OSTC SDHC SC5D APEX1 ME1 TPI1 ALDH6A1 GALK2 CENPA S100A10 ENTPD4 GNPTAB ATP5F1B COX7A2 GBA1 NDUFA9 ALDH7A1 SLC25A12 HYAL1 GALE PSME1 PPIA CDK1 ACADM ATXN2 MRPS30 COX6C HEXB CHST2 TIMM10 UQCRH ATP5MC1

Column: pone.0356953.s004.xlsx-6_Slingshot_Marker_Validation-marker
Genes (13): CCR2 C1QC VCAN C1QB MERTK APOE IL1B FCN1 S100A8 S100A9 C1QA TNF IL6

Column: pone.0356953.s005.xlsx-5_Gene_Level_and_Stress_Results-feature; pone.0356953.s006.xlsx-5_Gene_Level_and_Stress_Results-feature
Genes (31): COX4I1 UQCRC1 PFKFB3 SDHB ATP5F1A COXFA4 LIPA HK2 PKM HIF1A TKT PGD ACADM SQLE SLC2A1 G6PD TALDO1 CPT1A HADHA IDH2 LDLR OGDH ACOD1 ABCA1 HMGCR LAMP1 MDH2 ATP6V0D1 CS CTSD LDHA

Column: pone.0356953.s007.xlsx-2_Patient_Influence_Results-left_out; pone.0356953.s010.xlsx-3_Common_Pseudotime_Support-Patient; pone.0356953.s011.xlsx-1_Cell_Recovery_By_Biopsy-Patient; pone.0356953.s011.xlsx-3_Cell_Recovery_LOO-left_out; pone.0356953.s011.xlsx-5_Cohort_Selection_Audit-Patient; and 4 more
Genes (11): CD2 CD7 FUT4 CD8A CD5 CD9 MME ANPEP CD6 CD4 CD14

Column: pone.0356953.s015.xlsx-Module_membership-symbol
Genes (213): ECHS1 G6PD ATP5MC2 NDUFA13 TPI1 NDUFS5 LDLR ABCG1 CTSH ALDOA ATP5MF ATP6V1D PDK2 COX6C ENO2 NDUFS2 IDH1 PDK1 PDHA1 NDUFA6 PDHB FDPS GBA1 NDUFV2 ACADL PFKM PFKP COXFA4 GAA NDUFS6 NDUFS1 ATP6V1A CTSZ UQCRH HK3 ATP6V1B2 PDHX ACACA SLC25A20 NDUFB3 LSS ATP6V0E1 EBP COX5B HADHB COX7C LDHB NPC2 ACADS ENO1 LDHA HEXB CYC1 ACLY SDHB MSMO1 NDUFB5 CTSB PFKL ATP5PO NDUFA7 NDUFS3 MDH2 CTSL IDH3B ACAA2 ACO1 TALDO1 FH PMVK ACADM NDUFB11 HMGCS1 NDUFV3 FASN HADH PGK1 ELOVL6 CYP51A1 ATP5MG RPIA NDUFV1 ACADVL SDHC NDUFS8 NDUFA10 PKLR ALDOB ABCA1 PGAM1 SUCLG2 COX4I1 ATP6V0A1 HMGCR DHCR7 HADHA GAPDH PGK2 GCK CTSD PKM GPI COX7A1 NDUFA5 COX8A CTSS HEXA PDK3 ATP5F1A PDP1 NDUFB7 NDUFS7 ELOVL5 ENO3 ATP5PF ATP5F1D FDFT1 ACACB ATP6V1G1 UQCRQ COX6B2 ATP5F1E PGLS UQCRB CTSC MDH1 IDH3G NDUFS4 SDHA SDHD ATP5MC3 CTSA NDUFA11 SC5D DLST UQCRFS1 MPC2 SUCLA2 ATP5PD NDUFA3 OGDH LIPA NDUFB4 COX4I2 ATP5F1C PGD ATP6V1C1 APOE ELOVL1 IDH3A NDUFA8 COX6A1 SUCLG1 MVK TKT NDUFB8 NDUFB2 SOAT1 PDK4 PDP2 HSD17B7 COX7B NSDHL IDH2 ATP5ME UQCRC1 NDUFB1 HK2 NDUFB6 SCD CPT1A CS CPT1B NDUFA2 ACAT2 CPT2 ATP5MC1 UQCRC2 ATP6V1F DLAT NDUFB9 DHCR24 UQCR10 IDI1 ATP6V0C DLD ATP5PB HK1 COX6B1 ACO2 NPC1 ALDOC GLA SCARB1 CTSF COX7A2 COX5A SMPD1 NDUFA9 ATP5F1B SQLE NDUFA1 COX6A2 ATP6V1E1 UQCR11 MPC1 MVD ATP6V0D1 NDUFB10 ATP6V1H NDUFA12 RPE PGAM2
